Gene lists read by software from the paper's tables and supplementary files (Rummagene). Names were converted to human gene symbols, whatever the organism studied; row order is not kept.

Genes (4): PI4K2A, PI4KB, PIK3C3, PIKFYVE
Column: KAUP_18_1909407.nxml--Kinase
Caption: which is synthesized by PIKFYVE (phosphoinositide kinase, FYVE-type zinc finger containing) in mammalian cells (**Table 3**)  Phosphoinositides that positively regulate autophagyVps34Pik1Stt4PIK3C3PI4K2API4KBPIKFYVE

Paper: PMC8865292
